Paper: PMC12775248
Gene lists read by software from the paper's tables and supplementary files (Rummagene). Names were converted to human gene symbols, whatever the organism studied; row order is not kept.

Column: 12672_2025_Article_4220.nxml-Table_1-Gene_id
Genes (37): ADCY1, ADCY5, ASIC2, ASIC4, BDKRB1, CALM1, CALM3, CAMK2A, CAMK2B, CAMK2G, HTR2A, HTR2C, ITPR1, ITPR2, KNG1, MAPK10, MAPK11, MAPK13, MAPK9, MCOLN2, P2RY2, PLA2G4D, PLA2G4E, PLCB3, PRKACB, PRKCB, PRKCD, PRKCE, PRKCG, PRKCQ, TRPA1, TRPC5, TRPM2, TRPM6, TRPV3, TRPV4, TRPV6

Column: 12672_2025_4220_MOESM2_ESM.xls-TRP_channel-related_genes-Gene_id
Genes (120): ADCY1, ADCY2, ADCY3, ADCY4, ADCY5, ADCY6, ADCY7, ADCY8, ADCY9, ALOX12, ASIC1, ASIC2, ASIC3, ASIC4, ASIC5, BDKRB1, BDKRB2, CALM1, CALM2, CALM3, CALML3, CALML4, CALML5, CALML6, CAMK2A, CAMK2B, CAMK2D, CAMK2G, CYP2J2, F2RL1, GNAQ, GNAS, HRH1, HTR2A, HTR2B, HTR2C, IGF1, IL1B, IL1R1, IL1RAP, ITPR1, ITPR2, ITPR3, JMJD7-PLA2G4B, KNG1, MAP2K3, MAP2K6, MAPK10, MAPK11, MAPK12, MAPK13, MAPK14, MAPK8, MAPK9, MCOLN1, MCOLN2, MCOLN3, MLKL, NGF, NTRK1, P2RY2, PIK3CA, PIK3CB, PIK3CD, PIK3R1, PIK3R2, PIK3R3, PLA2G4A, PLA2G4B, PLA2G4C, PLA2G4D, PLA2G4E, PLA2G4F, PLA2G6, PLCB1, PLCB2, PLCB3, PLCB4, PLCG1, PLCG2, PPP1CA, PPP1CB, PPP1CC, PRKACA, PRKACB, PRKACG, PRKCA, PRKCB, PRKCD, PRKCE, PRKCG, PRKCH, PRKCQ, PTGER2, PTGER4, RIPK1, RIPK3, SRC, TRPA1, TRPC1, TRPC3, TRPC4, TRPC4AP, TRPC5, TRPC6, TRPC7, TRPM1, TRPM2, TRPM3, TRPM4, TRPM5, TRPM6, TRPM7, TRPM8, TRPV1, TRPV2, TRPV3, TRPV4, TRPV5, TRPV6

Column: 12672_2025_4220_MOESM3_ESM.xls-RT-qPCR_primers_sequence-Gene_name
Genes (11): ADCY5, BDKRB1, CAMK2G, GAPDH, HTR2A, MAPK13, P2RY2, PLA2G4D, PRKCB, TRPM6, TRPV3
